Gene lists read by software from the paper's tables and supplementary files (Rummagene). Names were converted to human gene symbols, whatever the organism studied; row order is not kept.

Genes (98): MYC, STAT1, SOX2, KLF16, KLF5, LHX2, GATA1, ELF1, CREB1, MYOD1, GATA2, SOX17, ETV6, SOX10, LHX3, IRF4, SPZ1, TEAD2, GCM1, STAT3, IRF9, PPARG, FOXL1, KLF9, ELF3, IRF3, PAX2, FEV, TLX3, KLF15, ISX, ELF5, CPEB1, ETV4, SMAD5, TEAD3, TAL1, NFKB1, ZIC3, FOXI1, ELF2, ETV7, LHX6, SOX4, TLX1, TP53, E2F1, KLF3, NFIB, IRF1, ETV5, NFIA, ESR1, GLI3, TBR1, FOXQ1, LHX4, GATA3, LHX8, PAX6, VSX1, STAT4, KLF6, IRF8, SOX15, SP1, TLX2, GLI2, IRF5, RREB1, ETV3, KLF10, PRDM1, SOX9, PAX8, MYB, FOS, HNF1B, KLF8, TEAD1, MEF2A, GATA4, ETS1, ELF4, ELK3, ELK4, NFIX, SP7, NFYC, PAX9, PAX7, KLF12, KLF4, ERG, LHX1, SOX6, SOX5, NFIC
Column: 41467_2022_28341_MOESM11_ESM.xlsx-1F-Unnamed_0

Genes (888): ARID2, SPOP, MDC1, EDC4, PURA, KLF3, STAT2, PAX9, RREB1, INTS12, ADNP, SCAF8, NOP56, FKBP4, RMP64, DDB1, PUM1, RFX1, XRCC5, COPB1, DDX1, MIER1, LMO2, KMT2B, BRD7, BRD2, TFRC, SRP72, RGPD1, TIMM29, SATB1, PML, TAF6L, YAF2, PAX7, KDM1B, NFIC, NFRKB, ZMYM3, MRTO4, NFKBIB, MECOM, SRRM2, FLI1, DDX56, MATR3, RPRD2, CCDC59, ETV3, CDKN2A, RBM33, PCGF6, SOX2, DHX30, CTBP2, NUP98, BPTF, GSE1, SSBP3, KLF16, MITF, DCAF7, BRCA1, TBR1, PCF11, ENTR1, RELB, PURB, SSBP1, PAX6, HADHA, SATB2, G3BP2, ASXL2, RCC2, PAN3, FLOT2, KRR1, RHOT2, TMED2, NPAT, MED17, BCAP31, PRCC, GATA6, CCNA2, COPA, LASP1, BCL9L, MYO6, IRAK1, CMC2, ESS2, DMAP1, NOC4L, KLF4, KAT8, PCDH7, PSMD3, HACD3, ZEB1, RHOA, DDX54, DDX27, MSL1, PHF8, FOXP2, LTV1, NFIX, ZFP30, SOX13, TRAF3, SCAF4, JUNB, HERC1, MARF1, WDR1, OTUD4, VEZF1, BCL7B, TPM4, LENG8, COX5B, SMC3, NOP2, RAD50, PPP1CA, EIF3I, KLF10, BAG2, NFYC, DEAF1, AIMP1, NFIB, MED8, HNF1A, UPF1, RFX7, WBP11, TAF8, MYOD1, DHX36, RAD54L2, TSHZ3, DHX37, NFKB1, ATF7IP, BLM, USP9X, MAML1, BANF1, PCGF5, CALU, TAF9, BBX, TAF1, TWNK, UBE2I, AUTS2, PDS5A, SYNE2, GATA1, RBPJ, ATXN10, JUN, CUL9, TFCP2, RFX5, CHD6, DDX52, EBNA1BP2, LHX2, PTMS, COPE, SLF1, CSNK2B, PUM3, SRRT, EIF3C, STAT4, GLI2, MYC, PABPC3, NUP88, TRRAP, HDAC2, PCNA, HDAC5, RBM10, FIGN, HELZ, STUB1, LRP2, BCL7A, PHB2, VAPA, GATD1, SENP5, NKRF, NXF1, EDC3, KAT5, QSER1, CDC37, ATN1, COX6C, PSMD6, CNOT7, HACL2, SALL1, HOMEZ, SFXN1, EYA4, BAZ1B, RFXAP, NOP53, RSRC1, SEC13, ZHX2, ZFPM2, AP2M1, UBE2M, TCF12, PSMD4, KMT2C, GPS2, MT-CO2, SKI, PPARG, MLLT1, SOX15, CIC, SP7, FUBP3, ELF1, ZMYM4, NSA2, NIPBL, BASP1, RBMS1, TLE4, CALM2, HNF4A, RCN2, INO80, POGZ, NFKBIA, NOP16, NACC1, AGO2, TLX3, SRCAP, KLF9, CHD7, LHX4, ETV6, ELK4, CUX1, BACC1, TMED1, MYH14, GAR1, EMSY, TAF3, CBX2, ECH1, CSTF1, NBN, UCHL5, MBD6, NOP14, BAG5, SOX17, GON4L, RRP1B, NACA, KLF5, SUMO2, SLX4, ZFR, ATRX, SUGP2, UBE2O, FOXA1, LHX3, BCOR, LARP4, CUL2, LLPH, HIC2, ILF2, CCT6A, CTCF, RRP15, PAX8, CTBP1, HMGB2, RBM12, MBTD1, ETV5, CIRBP, BRD9, CNOT8, ZFHX3, NCOA3, RERE, TIMM13, TECR, KAT2A, GATA2, SYMPK, PBX1, BAP1, COX5A, FEV, PBRM1, ATF1, PYGO2, DDOST, MPRIP, SNTB2, MEAF6, FOXK1, DDX18, PSMD2, TFAM, PYGO1, SOX9, TCF20, CFDP1, DDX10, MED4, UBXN7, SRP68, SLU7, PRDX3, AGK, MEF2D, TAF5L, PCM1, RHOT1, EIF3B, QKI, DDX24, NIP7, ELK3, HIPK2, LIN37, SNW1, GTPBP4, ZHX3, SALL2, PATL1, STAT3, GMEB2, TRIM9, ISL2, MORC2, ZBTB9, DPF3, ZMIZ1, VDAC3, PREP, ZEB2, SUMO1, SUGP1, TRPS1, NOC3L, GMEB1, BLOC1S1, PABPN1, GLYR1, PHC3, NFYB, TAF12, FOS, ERCC4, TRIM24, RAD18, XRCC1, RCOR3, SS18L1, KLF6, KRI1, TPX2, ZNF146, TNIP2, PHF23, PALS1, KLF8, KIF7, MOV10, COPB2, ARNT, ARPC4, NCOR2, CPSF2, HNRNPL, TFDP1, RESF1, VGLL4, UBR4, MCCC1, PUM2, PHB1, E2F1, CREB1, AIFM1, FBXW7, NR2C2, IRF5, ING1, XRN1, LRIF1, SLC25A10, NME1, NFKB2, UQCRC1, CNBP, ZIC3, ASH2L, TAF1L, PAGR1, TIMM8B, TAF9B, RLF, EIF3E, BANP, KDM1A, EPDR1, WDCP, ELF5, DPY30, RXRA, KAT2B, MYCBP, NME2, MED15, RAD21, MYO1B, PAX2, RB1, ARF3, RADX, SIN3A, NUP93, CPSF7, RBM6, TNIP1, PEG10, WIZ, TP53, TNPO2, E2F3, ZMIZ2, WDR33, IRF1, CDC42BPA, TAL1, XPOT, ETV7, CBX1, TCF4, CDC26, ACACB, RSBN1, WDR5, CNOT1, TFPT, EPC2, ESR1, HMGB3, FOXP4, BMS1, ERF, FBRS, PHF6, CNOT9, PPIL1, NOL4, ING2, FBN1, GFPT2, ZHX1, PHF12, PCGF1, TRIB1, RYBP, BCL7C, REXO4, DCP1A, TFDP2, EIF3D, SVIL, PDCD5, FBN2, HCFC2, NCOA6, DDX50, GNL3, STMN1, UBAP2, LHX1, RBM20, RCN1, EIF3G, CLP1, PWP1, SLK, SMAP2, TBXT, HNRNPR, SP1, FOXK2, CNOT2, LHX8, DTNA, ZFP91, MLLT10, FOXI1, IRF3, AGO1, ALMS1, KDM2B, SIN3B, CPSF4, VPS72, RPN1, RTCB, TRIP6, TIMM9, STT3A, NUSAP1, SOX5, MEF2C, LRP6, GANAB, EPC1, SMC1A, CYLD, HADHB, IRF8, RBM28, ELF2, DDA1, GLI3, ETS1, DOT1L, SIX5, UBN2, JUND, SPEN, VSX1, TBL1Y, PTCD3, TEAD2, EIF3H, TFAP4, NFIA, RIF1, EYA3, SNTB1, YLPM1, RBM4, NEMP1, UNK, NUP62, POLH, RING1, STAU1, LMO4, RAB8A, IRF9, AKAP8, RAB7A, IKZF5, TAF2, DIDO1, CHCHD4, SSBP2, DDX31, PIAS2, MED10, EXOC4, TMED9, HCFC1, ZBTB1, RAB35, LBR, VBP1, MCRS1, FOXQ1, KLF12, SMG7, UQCRC2, TMED5, PPM1G, RAI2, SP9, MRS2, SMAD5, PRR12, ELAVL1, BCL9, NSUN2, ERG, CUL7, HGS, RBM27, TLE3, XRN2, ISX, OGT, MED24, DCP1B, GRN, CXXC1, WDR48, CEP85, PFDN1, EWSR1, SOBP, UBTF, PABPC1, ELF4, PPP2R1A, ZMYM1, UBN1, ASXL1, BRD8, PCCA, PSMD8, EP300, MYO1D, SOX6, TOP1, PPIL3, TAF5, PTMA, ING3, FHL1, ATAD5, CCDC8, NR2C1, MSI2, MLLT6, ITGAL, PPP6R3, PCCB, NUP54, IRF4, LDB1, FHAD1, DET1, TPM3, PFDN4, DPM1, SUFU, EIF3A, SPZ1, ASF1A, CLPX, STAU2, PSME3, PSMD1, SOX4, PPIL2, HIRA, E2F6, KCMF1, G3BP1, CPEB1, ZFHX4, KMT2A, EMD, SKP1, MYO1C, PITX1, BUD23, MTA3, CHD8, TRMT1L, SNRPD2, PABPC4, MDM2, EEF1D, FLOT1, ERBIN, PPP1R13B, BICRA, ZNF3, GATA3, EIF3F, EIF3L, LAS1L, TFE3, SPAG9, RLIM, PSMD7, BEND3, PRPF19, FOXP1, IKBKG, TMOD2, TET2, DLX6, GABPA, DCAF5, WDR83, EP400, RAB1A, NFKBIE, YAP1, CCAR2, RGS11, GCM1, MAP7, FUBP1, NPM3, GTF2I, CSE1L, COP1, OFD1, NCOA2, LARP1, CPVL, STRBP, LIN9, PIAS1, NOL4L, MAZ, FOXL1, TAB3, SGF29, RBM11, NCOR1, PDCD11, TEAD1, PGAM5, MIDN, ADRM1, RACK1, ZNF66, DLD, SS18, P4HB, TBL1X, TLE5, GATA4, CCAR1, PDIA4, ELF3, TTC31, SSBP4, SMG1, STK40, RBM34, RBBP5, ABCD3, DHX40, HDAC3, LIN54, XRCC6, LIMA1, SUDS3, ZMPSTE24, HMGB1, CSTF2, KIFC1, H1-10, CHD5, AGO3, MORC4, MRE11, MRGBP, MYB, ATXN2, TLE1, PRDM1, MYL6B, ZNF24, RBBP6, STIP1, ZZZ3, CDCA2, N4BP1, STRAP, VDAC1, HAUS4, KLF15, ARPC3, POLDIP3, LIMD1, ATP5PO, NFYA, TADA3, CHD3, SURF6, RPL14, IKZF3, MNT, RCOR1, ETV4, SMG5, KMT2D, HELLS, VDAC2, IRS4, MBD2, HERC2, TAF10, ZMYM2, TIMM10, LHX6, TMOD3, RFC1, PCGF3, OTUB2, NAT10, FAT1, TBP, PRMT1, NCOA1, DACH1, TAL2, RPN2, MNX1, NOLC1, TCF7, DGKK, TPM1, MYO5C, HNF1B, ATP5PD, MTA1, MEF2A, BRMS1, HAGH, CPSF1, TPGS1, RRP12, RBM25, PPIL4, KDM5A, KIF23, SPTBN1, PRDM2, UIMC1, MCCC2, NUMA1, SMARCB1, MFAP1, TAF4, MYH10, SIX4, PHF10, FOXC1, REL, KDM6A, MAX, TIMM50, SP2, TEX10, TLX2, CNOT3, TLX1, NOSIP, STAT1, TAF6, THOC7, DPF1, RAI14, PHF2, RECQL5, TADA1, WDR20, PBX2, RC3H1, ID4, EHMT1, NUDC, TEAD3, MYO5A, EHMT2, C1QBP, PPP6R1, MBNL1, SOX10
Column: 41467_2022_28341_MOESM11_ESM.xlsx-2A_Node_Attributes-Entry_name

Genes (94): GCM1, NFIA, ELF2, LHX6, LHX1, STAT1, SOX17, MYOD1, ETS1, KLF16, ELF3, ELF5, KLF10, E2F1, ELF1, PAX7, SOX6, ETV6, IRF4, LHX3, SOX15, TLX2, CREB1, FOS, LHX8, SP7, GLI2, NFIC, TEAD3, IRF9, MYC, NFKB1, KLF12, KLF5, SOX5, FOXL1, KLF3, PAX9, PPARG, KLF8, KLF6, ETV7, STAT4, ELK3, SOX10, SOX9, TLX1, GATA3, PRDM1, TLX3, ESR1, KLF15, ELK4, SOX2, TEAD1, GLI3, IRF1, TEAD2, ETV4, SPZ1, IRF5, KLF9, NFIX, PAX2, NFIB, ISX, SMAD5, RREB1, FOXQ1, ELF4, MEF2A, PAX8, MYB, TBR1, SOX4, ERG, GATA2, IRF8, FEV, SP1, ETV5, LHX2, HNF1B, KLF4, CPEB1, LHX4, TAL1, GATA1, PAX6, ETV3, NFYC, VSX1, STAT3, FOXI1
Column: 41467_2022_28341_MOESM11_ESM.xlsx-3B_input-Bait; 41467_2022_28341_MOESM11_ESM.xlsx-3B_bait_order_and_DBDs-Bait; 41467_2022_28341_MOESM11_ESM.xlsx-5_Input_filtered-Bait; 41467_2022_28341_MOESM11_ESM.xlsx-S1A-Bait; 41467_2022_28341_MOESM3_ESM.xlsx-Supplementary_Data_1B_BioID-Unnamed_0
Caption: selected a representative set of 109 TF genes from different TF families (Supplementary Data **1a**)  Supplementary Data 1

Genes (614): TRMT1L, ECH1, SRCAP, SEC13, MYL6B, TADA1, ZFPM2, SMG5, IKZF5, TAF1, SOX5, GRN, ZNF24, RFXAP, KDM6A, PCM1, TNPO2, PPIL4, CDCA2, ATF1, TAF3, MYCBP, BMS1, RBPJ, SUDS3, PRDM2, CIC, LMO4, SURF6, ZZZ3, HCFC2, DIDO1, XPOT, RELB, PPIL3, STAT2, PBX2, TRPS1, MEAF6, TAB3, ACACB, ZMYM1, RSRC1, LIN37, NCOA1, DDX52, FOXK2, TAF5L, RIF1, TLE5, SNRPD2, NOP16, CPSF1, HIC2, GON4L, TNIP1, SP2, KMT2A, DDX27, PUM3, CHD8, SSBP1, EDC4, WDR33, KDM1A, RGPD1, ZBTB9, VDAC1, CXXC1, MITF, KIF7, REL, DPF3, BBX, CREB1, EBNA1BP2, ING1, NOP2, ATRX, TIMM8B, LIN9, TFDP1, PITX1, GATA2, PPIL1, RXRA, LIMA1, SSBP2, KMT2D, RREB1, SKP1, PTCD3, MIER1, NEMP1, SNW1, COPB1, UNK, MRTO4, UBAP2, RACK1, ZMYM3, BCAP31, PRCC, ZHX2, RAD18, CALM2, HCFC1, DCAF7, NSA2, SNTB1, MCRS1, RFC1, SIX5, DPF1, NUMA1, CPSF4, PTMS, TMOD2, SMG7, MYH14, RRP1B, GMEB1, MPRIP, SMC3, NUP62, TIMM13, LRIF1, KIFC1, TAF6L, ZBTB1, KRI1, PYGO1, HIPK2, STAT3, MED15, ZNF3, EHMT2, TIMM9, MOV10, HDAC3, XRN1, NPM3, NFKB2, KMT2C, LASP1, BRD7, SP9, MBD6, DACH1, RC3H1, RBM4, HAGH, DDX18, CTCF, MYO6, SALL2, DMAP1, SOX9, DHX36, NCOA3, RBM25, ARPC4, ATXN2, PTMA, SATB1, TFE3, NFIX, SLF1, SUFU, RRP15, SPAG9, DTNA, VGLL4, TBL1Y, FOXA1, NOSIP, RMP64, NR2C2, ERCC4, UBE2I, SSBP3, TLE3, RING1, LHX8, GLYR1, PBRM1, RBM11, GSE1, TSHZ3, CPVL, TAF1L, RYBP, ZMYM2, NIP7, ZFP91, DPY30, HMGB1, DDX54, NFYA, NOL4L, LTV1, NFRKB, BCL7C, UBN2, KRR1, ZFP30, KAT2A, PWP1, BASP1, BEND3, BCL7A, CTBP2, SOX13, REXO4, SGF29, ZNF146, PML, PPIL2, POLDIP3, CHD5, RBM34, CUX1, SVIL, LDB1, MYO5A, ZHX3, MED4, FLI1, CYLD, ALMS1, RFX7, UIMC1, SS18L1, MORC2, SSBP4, CHD7, GATA4, BRCA1, TIMM10, DDX50, MAML1, EPC1, FOXP2, GABPA, TOP1, KIF23, ASXL2, PHB1, RBBP6, PCGF5, TAF10, E2F3, TCF12, PHF12, BRD8, MSL1, ZNF66, RFX1, MECOM, E2F6, MCCC1, TLE4, NFIA, RRP12, OGT, STAT1, NBN, FKBP4, PHF2, VPS72, MLLT1, RAI2, CDC26, PCGF6, MAZ, KDM1B, MTA3, TAF2, FOXK1, BCL9, TRIP6, RBBP5, TBP, PUM1, EXOC4, WDCP, SIX4, RAI14, CNOT1, H1-10, WBP11, ADNP, FIGN, NFIC, CCAR1, SRP72, JUND, PATL1, CNOT7, TAF12, ATF7IP, TNIP2, NFKBIA, PCCA, TTC31, MEF2C, SLU7, COPE, UBE2O, BLM, TCF7, RECQL5, EHMT1, BANP, CCNA2, INO80, NUP98, YAF2, SALL1, NUSAP1, BRD2, ZEB1, CBX2, MED17, BCL9L, PPP6R1, SOBP, UPF1, ARNT, RCOR1, CSTF1, TET2, PDIA4, CNOT3, RPN1, QSER1, MBTD1, RAB8A, VBP1, FOXC1, COPA, WDR5, JUN, TAF5, DCP1A, TBL1X, FBRS, MYO1D, PUM2, HIRA, PRR12, NFIB, NCOA2, RADX, DOT1L, BLOC1S1, NR2C1, NFYB, LARP4, CTBP1, NOL4, LENG8, KDM2B, PHF8, AUTS2, HELZ, MYO1C, MED10, TRAF3, NUP88, VEZF1, GATD1, ARID2, TP53, ZFR, SENP5, SMAP2, RBM27, POLH, MRGBP, CNOT2, UBN1, TPM3, RAD50, CHD6, ETV6, MFAP1, PHB2, PALS1, TAF6, SP1, DHX37, ARPC3, SPEN, PFDN1, THOC7, EMD, DDX24, DDX56, MYO5C, MLLT10, STAU1, RAD21, SCAF8, ZFHX4, EYA3, WDR83, AKAP8, SMC1A, KDM5A, TFAM, PFDN4, PHF23, GATA6, XRN2, CLP1, RBM12, RBM6, HMGB2, DDX10, ESS2, MED8, TEAD1, HDAC5, DHX30, FOXP4, N4BP1, NCOA6, TMOD3, TFAP4, ZMYM4, MORC4, KMT2B, IRAK1, HELLS, SRRT, MTA1, RLF, GNL3, OTUD4, PBX1, PPM1G, ABCD3, CNOT9, UBXN7, NOP56, PHF10, CNOT8, MLLT6, DCP1B, HAUS4, TCF4, RCOR3, TRIM9, ZMIZ2, RBMS1, RSBN1, ASF1A, TEX10, BICRA, NFKBIE, HGS, ELF2, DLX6, NCOR1, PPP1R13B, TPM4, ASXL1, ZMIZ1, SIN3B, NKRF, MNX1, AGO3, EDC3, SS18, LIN54, TPX2, PIAS1, SUMO2, EPC2, MBNL1, AP2M1, GTPBP4, POGZ, OFD1, HADHA, HMGB3, TPGS1, RBM28, LLPH, IKZF3, PCF11, CHD3, TAF9, AGO2, MED24, TLE1, NPAT, PCGF1, NUP54, NFKBIB, FUBP3, PHC3, ISL2, MEF2A, BACC1, NOP14, TAF4, ITGAL, QKI, TAF9B, MEF2D, COP1, CEP85, ING2, BRD9, SLX4, EYA4, FUBP1, PDCD11, WIZ, UCHL5, SIN3A, GMEB2, MDC1, PHF6, MCCC2, MNT, CSNK2B, DHX40, CDC37, ZHX1, CPSF7, SUGP2, PCGF3, BAP1, RFX5, TFPT, KAT5, BPTF, EP300, LIMD1, COPB2, KAT8, GPS2, BRMS1, TAF8, MBD2, AGO1, PCCB, KAT2B, MYO1B, PPP6R3, SUGP1, PYGO2, LAS1L, SNTB2, RPRD2, ZEB2, SUMO1, RB1, ATAD5, ZFHX3, BCL7B, MARF1, PIAS2, TRRAP, YLPM1, RERE, CPSF2, WDR1, NIPBL, NOP53, ASH2L, TADA3, EMSY, SMARCB1, TPM1, DEAF1, SATB2, ATN1, YAP1, HOMEZ, TFCP2, CBX1, RBM20, ERF, PAGR1, BCOR, EP400, MAX, NAT10, DDX31, CFDP1, FOXP1, TCF20, TRIM24, NOC3L, PAN3, SKI, NCOR2, RBM10, ING3, RBM33, ELF1, INTS12, UBTF, PDS5A, IKBKG, BAZ1B, PPP2R1A, RCC2, NACC1, RAD54L2
Column: 41467_2022_28341_MOESM11_ESM.xlsx-5_Input_filtered-PreyGene; 41467_2022_28341_MOESM3_ESM.xlsx-Supplementary_Data_1B_BioID-Unnamed_5
Caption: selected a representative set of 109 TF genes from different TF families (Supplementary Data **1a**)  Supplementary Data 1

Genes (90): TAF13, USP22, TADA3, ADA, MED27, POLR2B, MED7, CDK7, SUPT3H, MED8, MED6, MED12, GTF2E2, TAF12, MED13L, TAF9, MED15, TAF4, TAF1, MED14, POLR2F, MED4, MED29, SUPT7L, ATXN7L2, POLR2A, MED24, CCNC, TAF7, GTF2B, GTF2A1, MED9, TAF6, TAF5L, GTF2F1, CTDP1, MNAT1, POLR2C, RPAP1, MED11, POLR2E, TAF10, MED25, SUPT20H, POLR2H, TBP, TADA2B, TAF11, MED31, POLR2L, MED18, CDK8, POLR2I, GTF2F2, TRRAP, MED26, MED23, POLR2D, POLR2G, TAF5, MED10, MED28, KAT2A, MED30, MED19, GTF2H3, ERCC2, POLR2K, MED22, SGF29, TAF6L, MED21, GTF2H2, TAF9B, ERCC3, MED13, ATXN7L3, CCNH, MED1, POLR2J, ATXN7L1, GTF2H5, MED16, GTF2H4, GTF2E1, MED20, MED17, CDK19, GTF2H1, GTF2A2
Column: 41467_2022_28341_MOESM7_ESM.xlsx-Sheet1-Unnamed_1
Caption: GTFs are TATA-binding protein (TBP), TFIIA, TFIIB, TFIID, TFIIE, TFIIF, and TFIIH (Supplementary Data **5**)  Supplementary Data 5

Genes (858): MED8, ZNF687, NOP14, RNF2, SMARCA2, TTC31, LIN54, RBMS1, N4BP1, MYL12A, DHX30, CHD3, PAXIP1, LRIF1, NUMA1, MRPS18B, PCGF1, ZFP91, PBX2, RPL34, IKZF5, GMEB2, OGT, NFYB, TIMM10, SIN3B, TRIP6, PHF10, ARHGAP32, ZNF281, PPP2R1A, GNL2, PBX1, GPS2, SKP1, TRPS1, MTR, LIMA1, RASSF8, COPB2, ABCD3, FOXP2, RAD21, L3MBTL3, PCMT1, MORF4L2, GRN, RBM28, RBM33, MORC2, DBT, RXRA, SETDB1, EHMT2, RCOR3, ACTL6A, SUGP1, TNPO2, TOP1, MYO1B, HCFC1, NUP62, HOXB9, MORC4, MRTO4, CHD6, EYA4, RCOR1, CC2D1A, TRAPPC3, TET2, SRRT, DHX40, SS18, RPL36AL, ZMYM4, ZNF709, NUP88, BCL9, MCRIP1, SRCAP, DDX27, SS18L2, NEMP1, RPL36A, RFX7, FOXP1, CCNA2, PBRM1, TEAD1, CD2BP2, GATA6, SATB2, RRP15, KIFC1, MCCC2, PITX1, GATAD2B, NIPBL, TIMM9, TCF7, LIN37, AGO2, RSBN1, ZNF512, B3GALNT2, CNOT3, KDM1B, BCAP31, FBRSL1, CCDC174, SCAF11, ZNF24, ZNHIT1, RB1, PHF8, STAU1, TRRAP, HDAC3, SUGP2, USP27X, MRGBP, TANGO6, BCL11A, PPIL2, HIVEP1, INTS12, KDM1A, DPF3, RFXAP, THAP11, UBN1, HMGB3, PRRC2C, EIF6, MRPL11, TPM4, CHLSN, WDR33, RPL7L1, PCF11, FOXK2, RFX1, NIP7, MRPS35, TAB3, JMJD1C, GARRE1, PRRC2A, INO80C, BAZ1B, PYGO1, HOXC9, MRPL47, DHX37, MBTD1, SLU7, ZNF536, SGF29, RAB8A, ZNF3, TMOD3, SSBP2, ASF1A, ADNP, GPATCH8, PPM1G, SH3KBP1, RRP1B, ARID4B, ZNF260, PALS1, SMARCD1, MBD2, MYO1D, RREB1, RBM4, RPL13A, PCGF5, ZNF451, TIMM13, PTMA, TNRC6A, ASNSD1, NSA2, CCAR1, DDX52, RMP64, RACK1, TAF4, PRMT2IP, ARFGAP1, DDX10, TFCP2, NR2C2, GMEB1, CNOT1, CCDC86, YTHDF2, ZNF420, IRF2BP2, PPP2R2A, FOXP4, RAVER1, MORF4L1, LARP4B, ZMYND8, RGPD1, LDB1, RIF1, LRRC59, SMARCB1, SMC3, RESF1, ZNF609, FAU, ZEB2, RBM34, SAP130, REXO4, TCF3, PRCC, EMSY, CDCA2, NUSAP1, TCF4, HDAC5, ATXN7L1, DPY30, BSG, CEP131, SLX4IP, GNL3, ZKSCAN3, ING2, CTBP2, POU2F1, CSNK2A2, PTMS, NOC3L, TP53, SP1, COX4I1, HIPK2, UIMC1, RBBP5, ATXN7, EXOC4, KDM2B, CHD5, PUM2, SOX5, NFKBIA, MECOM, TPX2, STAT1, SIN3A, SCAF8, PPIL4, JUN, BRMS1, ZFHX4, CCDC138, CPSF7, KIAA1671, COPA, AUTS2, PRDM16, DDX24, YY2, STAT2, SEC13, MAML1, INO80, AKAP8L, MED15, XRN2, YY1AP1, YEATS4, PIAS2, RBM11, IKBKG, ZNF607, ARID5B, GIGYF2, NR2C1, LARP4, RFXANK, MYO5C, EPC2, KANSL1, DTNA, PSMB5, ASH2L, CNOT2, MSANTD2, RAD54L2, EP300, PTCD3, ATXN1, MBD6, ZMYM3, CXXC1, SP9, CALML5, TBL1X, UBXN7, ATP5PB, DCP1B, MEF2D, MBNL1, UCHL5, TSHZ3, SMARCA5, HSPA4, PWP1, CBX2, NCOA6, RBM12, ZHX1, DYNLL1, NFKBIB, DOT1L, SQSTM1, RPL26, GIGYF1, SMARCE1, DACH1, ZNF217, TBP, ZNF516, TBL1XR1, VBP1, MED17, MLLT6, LENG8, CLP1, ACTR6, PHC3, ECH1, SEC24A, EYA3, RC3H1, EBNA1BP2, ATP2A2, BRD2, RSRC1, RBM27, ING3, TCF7L2, SOX13, TLE1, CASP14, YEATS2, ZKSCAN4, XRN1, MRPS31, RPS24, MRPS7, BCOR, BCL7B, HSPA4L, UBE2I, GLYR1, ZC3HAV1, TAF5, LHX8, ZNF644, ZMIZ2, DPF2, ALMS1, RELA, FIGN, PNN, SETD1A, RUVBL2, KHDRBS1, KRI1, UNK, RBBP6, ELF2, IGF2BP2, UBE2O, RFC1, SEPTIN6, RBPJ, WDR1, PRR12, PDIA4, BAP1, FOXK1, PRPF40A, ARPC3, HOXD11, IRF2BPL, TPM1, VGLL4, ZNF121, PCGF3, CPSF2, SKI, MIER1, HMG20B, FBRS, SLX4, INO80E, CFDP1, ANKRD17, MAX, MAGOH, MLLT10, SOX9, BRD7, ZNF512B, KMT2C, PPIL1, BPTF, ARID4A, ZNF691, PCM1, NOP56, PFDN1, CNOT7, KAT5, TDP2, PACSIN2, ZNF608, EP400, SMARCD2, WBP11, NACC1, DLX6, HGS, CPSF1, ZNF592, QSER1, MLLT1, EIF4ENIF1, ELF1, ING1, TFAP4, MRPS25, RAI2, ZHX3, ZEB1, ASXL2, USP54, NPM3, SP2, KCTD15, UBAP2, ZNF629, TAF5L, NFIA, RPL37A, ATXN1L, CTBP1, SLF1, ZHX2, GRPEL1, GATA2, KANSL3, NFRKB, RNF214, TFIP11, TFAM, ATXN7L2, KMT2A, MAGED1, LSM14A, YAF2, RBM6, NFYA, DDX50, MDC1, SMARCC1, NOP16, GTPBP1, TADA2B, ZBTB9, MRPS23, VDAC1, SMG7, HIC2, NCOA2, ZNF503, ISL2, SNRNP70, NIFK, COPE, DCP1A, PUM3, BACC1, RAD18, PDS5A, EMD, ETV6, ARID1B, MRPS5, MEF2C, RLF, TCERG1, VEZF1, HIRA, ATF7IP, BASP1, TLE5, HMGB1, WDCP, ACTR8, LLPH, MYH14, DHX36, LIMD1, IRAK1, SUDS3, HOXC11, LASP1, SALL1, BRD9, BCL7C, CREBBP, MRPS22, FUBP3, HMG20A, CBX1, SLC1A5, CHD8, KMT2D, SMARCD3, MYL6B, ZBTB21, RBM20, SOBP, ARID3A, BCORL1, IKZF3, SPAG9, DIDO1, TP53BP1, ZNF507, ZMYM2, SALL2, MARF1, ZNF146, SEC23B, GPATCH4, KAT2B, ZBTB14, RBM25, WIZ, SMG5, ZNF521, ATXN7L3, ARID2, VPS72, NUP214, MIDEAS, CABIN1, MED10, LARS1, BLM, LIN9, RFLNB, CCDC85C, TFPT, AKAP8, IRF2BP1, FILIP1L, SATB1, LAS1L, HMGB2, TAF8, MOV10, SUPT3H, MGA, WDR5, DDX31, TRIM24, RELB, NOL4L, E2F3, USP22, NAP1L4, ATRX, MRPS26, PGRMC1, FOXC1, SSBP1, MSN, CEP192, ZSCAN21, ZNF318, ESS2, MCCC1, MTA1, DDX54, NOL4, DBN1, GTPBP4, SMCHD1, MRPS14, CDC26, CACYBP, ARID3B, ERCC4, SCAF4, RPRD2, CNOT10, E2F6, GTF3C1, PSMA6, MYBL2, INO80B, MRPS28, TNIP1, PPP1R13B, UPF1, CPSF4, DMAP1, ZBTB35, CANX, SEC16A, WASHC2A, ZBTB7A, ZNF148, TADA1, PPIL3, EHMT1, CTCF, TCF12, DPF1, ASXL1, DIS3L, ARNT, PHF12, SUFU, BBX, AP2M1, MED4, DNTTIP1, BCL7A, KAT8, NOP2, SNRPD2, MRPS16, NCOR2, DCAF7, RECQL5, RSL1D1, FUBP1, SEC24B, THOC7, MSL1, RBM10, DAP3, SMARCA1, BCL9L, CSTF1, GSE1, PPP6R1, PROSER1, ARID1A, OTUD4, MNT, RRP12, TFDP1, R3HDM2, RAD50, TNRC6C, NUP98, RPL28, WDR83, POLDIP3, PATL1, TFE3, MYO5A, PHF6, CDC37, XPOT, TRAPPC9, LTV1, PYGO2, MBIP, SIX4, TAF1, KDM6A, YLPM1, TAF6, FOXA1, MTA3, SPATA2, TARDBP, KMT2B, RPS17, NCOR1, SUMO2, IGF2BP3, MRPS34, SUPT20H, TMOD2, QKI, SUPT7L, HOXA10, FLI1, ATF1, ZNF143, FKBP4, KIF23, BANP, FTSJ3, SDAD1, TRERF1, CHD7, NFKBIE, UBAP2L, HAUS4, TRIM9, GABPA, SIRT1, GATAD1, SNW1, AGO3, MRPS24, IGF2BP1, KAT14, CREB1, ZFR, RING1, KANSL2, YTHDF3, KRR1, GTF3C3, NPAT, TPM3, PIAS1, SUMO1, POGZ, H1-10, GATA4, S100A8, HCFC2, TCF20, ZBTB10, RACGAP1, MAZ, RYBP, TNIP2, RPN1, TAF3, MRPS10, ZBTB1, MRPS2, CNOT11, ZMYM1, SMC1A, CIC, LMO4, MEF2A, DEAF1, UBN2, TADA3, SPEN, MNX1, ZMIZ1, NDUFA8, ERF, NFIB, PPP6R3, MKI67, NCOA1, BMS1, ZBTB40, PSMA4, HADHA, NAT10, RPL26L1, NFKB2, OFD1, MRPS9, NKX2-4, CUX1, R3HDM1, EDC4, ZNF471, NFIC, ZFPM2, BICRA, UTP14A, SMARCA4, DDX18, EDC3, CPVL, MRPS15, TAF10, BRMS1L, HELLS, TLE4, RAI14, PUM1, CYLD, TRMT1L, CEP85, ATXN2, SMARCC2, ATN1, JUND, KDM5A, NKX2-5, NFIX, COPB1, STAT3, BRD8, NUP54, PDCD11, CEP152, MPRIP, PRDM2, NOSIP, LSM14B, RADX, NCOA3, ZFP30, PHB1, TLE3, MRPS11, ZNF462, HELZ, PCBD1, PHF23, YY1, SURF6, MYO1C, ZBTB33, GON4L, NKRF, TRIM33, CDK11A, PCBD2, POLH, BEND3, SVIL, GATAD2A, USP11, PML, DYNLL2, SINHCAF, YAP1, PHB2, L3MBTL2, NBN, MCRS1, ZNF638, MFAP1, NOP53, UBTF, SS18L1, TAF6L
Column: 41467_2022_28341_MOESM4_ESM.xlsx-Sheet1-Unnamed_1
Caption: PPIs using the AP-MS method (Supplementary Data 1b, c and Fig. 1c–e). Of these, **2**  Supplementary Data 2

Paper: PMC8828895 (part 1 of 2)
